Source: Rummagene, which extracts columns of genes from supplementary tables. Genes are given as human symbols even where the study used another organism, and not in the table's order.

Genes (6): MMP1, MMP10, SMAD3, SNAI2, SRSF9, TGFB1
Column: jvi.01220-24-s0003.docx-0-Gene_name

Paper: PMC11852777
